Paper: PMC8764463
Source: Rummagene, which extracts columns of genes from supplementary tables. Genes are given as human symbols even where the study used another organism, and not in the table's order.

Column: fcvm-08-806988.nxml--Unnamed_0
Genes (21): SIRT6 KDM6B TRPM7 DNMT3B KAT8 HDAC4 MMP2 DNMT3A SIRT1 MMP12 SMYD3 TLR4 METTL3 SIRT3 TLR9 TLR2 MMP3 HDAC9 TET2 DNMT1 MMP9
